Paper: PMC11490504
Source: Rummagene, which extracts columns of genes from supplementary tables. Genes are given as human symbols even where the study used another organism, and not in the table's order.

Column: 41419_2024_7131_MOESM1_ESM.pdf-0-Gene
Genes (6): EZH2 GFPT1 GFPT2 OGA OGT TCEAL1
